Paper: PMC10818169
Gene lists read by software from the paper's tables and supplementary files (Rummagene). Names were converted to human gene symbols, whatever the organism studied; row order is not kept.

Column: supplementary_table_2_bbad536.xlsx-Sheet1-Supplementary_Table_2_Gene_prioritization_attributes_for_Cluster_6_of_the_Demo_1_dataset_comparing_TrkB_T1_vs_Control_C_using_DESeq2
Genes (5): IQGAP2 ELFN1 OCA2 CCND2 ITGB3

Column: supplementary_table_5_bbad536.xlsx-A-Supplementary_Table_5a_Gene_prioritization_attributes_for_cluster_5_of_Demo_2_dataset_comparing_siNTRK2_vs_siCtrl_P_using_DESeq2
Genes (5): DUSP4 CHD7 CST6 CCND2 CHI3L2

Column: supplementary_table_5_bbad536.xlsx-B-Supplementary_Table_5b_Gene_list_that_map_to_cluster_6_and_8_in_demo_1_data
Genes (31): CCND2 PSAP KIAA1217 MAML3 FXYD6 ULBP1 MAP1A CLN8 PMEPA1 LIMK2 SERPINE1 SEZ6L2 KCNMA1 SCN4B SH3PXD2A DRAXIN GTF3C1 AHNAK2 NPTXR SEMA6D IGFBP2 SPRN AKAP6 JAG2 LPIN2 SVIL WNT11 MTOR CTSA JAG1 PLEC

Column: supplementary_table_5_bbad536.xlsx-B-Unnamed_1
Genes (23): GAK AP3D1 SGSM3 PLOD1 RNF44 SMG6 LAMP1 SPARC ACADVL CELSR1 L1CAM PLTP SULF2 TMEM59L HLA-B MAU2 NRK NACC2 PLXNB1 HLA-C PHLDB1 CERS4 IQCE
